Gene lists read by software from the paper's tables and supplementary files (Rummagene). Names were converted to human gene symbols, whatever the organism studied; row order is not kept.

Genes (43): ADGRV1 APCDD1L AQP9 CASP5 CHRDL2 CPA4 CWH43 F7 FCRL5 FDCSP FREM1 GJB6 GPAT3 GREM1 HMGCS2 HSD11B1 HSD11B2 IGLL5 IL10 KCNJ11 KLK3 LDHD MIXL1 MUC20 MZB1 OBP2A OGDHL PAEP PAH POU2AF1 PPARGC1A RAP1GAP RORB SCARA5 SLC22A12 SLC22A6 SLC22A8 SLN TMEM38A TNFSF13B VSIG4 XCR1 ZPLD1
Column: CAM4-9-4310.nxml--Gene_name
Caption: We screened **4**  43 prognostic genes from the batch survival analysisPAEPSLC22A6OGDHLGJB6SLNOBP2ALDHDADGRV1APCDD1LSLC22A8CPA4CWH43PPARGC1AHMGCS2SLC22A12AQP9FDCSPGPAT3TNFSF13BFREM1HSD11B2MIXL1FCRL5GREM1MZB1XCR1ZPLD1CASP5TMEM38ACHRDL2RORBIGLL5PAHMUC20SCARA5KCNJ11IL10HSD11B1VSIG4F7RAP1GAPPOU2AF1KLK3

Genes (38): AMBP BLK CCL18 CCL19 CCL21 CD163 CD19 CD79A CKMT1B CR1 CYP17A1 F7 FBN3 FCRLA FREM1 GGT6 GREM1 HMGCS2 IGLL5 IL10 IL2RA IL7R JCHAIN MIXL1 MS4A1 MUC20 MZB1 PAEP PAH POU2AF1 PPARGC1A SPIB TCL1A TMPRSS2 TNFSF13B TUBA3E VSIG4 XCR1
Column: CAM4-9-4310-s010.xlsx-Sheet1-node1
Caption: plot (Figure 4B). 111 edges involving 55 genes were formed in the network (Table **S3**)  Table S3  Click here for additional data file

Genes (40): AMBP BLK CCL13 CCL19 CCL21 CD163 CD19 CD79A CHRDL2 CHRM1 CKB CR1 CYP17A1 F7 FCRLA GJB6 HGF HSD11B1 HSD11B2 IGLL5 IL10 IL2RA IL7R ISL1 JCHAIN KLK3 LDHD LTF MS4A1 MZB1 NR0B2 PNMT POU2AF1 PPARGC1A PROZ TCL1A TNFRSF17 TNFSF13B TUBB4A XCR1
Column: CAM4-9-4310-s010.xlsx-Sheet1-node2
Caption: plot (Figure 4B). 111 edges involving 55 genes were formed in the network (Table **S3**)  Table S3  Click here for additional data file

Genes (652): ABCD2 ACAP1 ADA2 ADAM8 ADAMDEC1 ADCY7 ADGRE1 ADGRV1 AFM AIF1 AIM2 AKNA AKR1B15 ALOX15B AMBP AMPD1 ANKRD22 AOAH APCDD1L APOBEC3G APOBEC3H APOC1 APOL1 AQP9 ARHGAP30 ARHGAP9 ARL11 ARL4D ARRDC5 ASB2 ASCL2 ASTN1 ATP4B ATP6V1B1 AVPR1A BASP1 BATF BCL11B BCL2A1 BEX1 BIN2 BLK BSND BTK BTLA C16orf54 C16orf89 C19orf84 C1QA C1QB C1QC C1QTNF9B C1orf162 C2 C3AR1 C5orf58 CALCA CALHM6 CALY CARD11 CARMIL2 CASP5 CATSPERG CBLN1 CCDC88B CCL13 CCL18 CCL19 CCL21 CCL22 CCL4 CCL5 CCL7 CCR1 CCR2 CCR4 CCR5 CCR7 CCR8 CD14 CD163 CD180 CD19 CD1B CD2 CD200R1 CD226 CD244 CD247 CD27 CD28 CD300LF CD300LG CD33 CD37 CD38 CD3D CD3E CD3G CD4 CD40LG CD48 CD5 CD52 CD53 CD5L CD6 CD69 CD72 CD74 CD79A CD80 CD84 CD86 CD8A CD8B CD96 CEACAM21 CEACAM4 CEBPA CECR2 CHI3L2 CHIT1 CHRDL2 CHRM1 CHRNA6 CIITA CKB CKMT1B CKMT2 CLCNKB CLEC12A CLEC17A CLEC7A CLEC9A COL4A6 CORO1A CPA4 CPN1 CPNE6 CR1 CRHR1 CRTAM CRYBB1 CSF1R CSF2RA CSF3R CST7 CSTA CTLA4 CTSE CTSS CTSW CWH43 CXCL1 CXCL10 CXCL11 CXCL13 CXCL8 CXCL9 CXCR3 CXCR6 CXorf65 CYBB CYP17A1 CYSLTR2 CYTH4 DAPP1 DCSTAMP DEF6 DERL3 DGKI DHRS9 DLEU7 DNAJC5B DNASE2B DOCK2 DOK2 DPEP1 DPP6 DTHD1 DUSP2 EBI3 ELAVL2 ELAVL3 EMB ENTREP1 EOMES ERBB4 EREG ETV7 EVI2A EVI2B F7 FABP4 FAM184B FAM78A FASLG FBN3 FCER1G FCGR1A FCGR2B FCGR3A FCGR3B FCMR FCRL3 FCRL5 FCRLA FDCSP FERMT3 FFAR4 FGD2 FGD3 FLRT1 FMN2 FMNL1 FOXI2 FOXP3 FPR1 FPR2 FPR3 FREM1 FSTL4 FUT7 FYB1 G6PC1 GABRB2 GAL3ST4 GALR1 GAPT GAS7 GBP1 GBP5 GFI1 GGT6 GJB6 GNA15 GPAT3 GPR141 GPR15 GPR15LG GPR171 GPR174 GPR18 GPR55 GPR65 GPR68 GPR82 GPR84 GPSM3 GRAP2 GRB14 GREB1 GREM1 GSDMA GTSF1L GZMA GZMB GZMH GZMK GZMM H1-3 H1-4 H1-5 H2AC12 H2AC14 H2AC20 H2AC21 H2AC7 H2BC9 H3C2 H3C7 H4C5 HAMP HAP1 HAPLN3 HCAR1 HCK HCST HGF HK3 HLA-DMB HLA-DOA HLA-DOB HLA-DPA1 HLA-DPB1 HLA-DQA1 HLA-DQA2 HLA-DQB1 HLA-DQB2 HLA-DRA HLA-DRB1 HLA-DRB5 HLA-G HMGCS2 HOXB8 HP HS6ST2 HS6ST3 HSD11B1 HSD11B2 HSH2D HTR7 HTRA4 ICAM3 ICOS IFI30 IFNG IGF2 IGFLR1 IGLL1 IGLL5 IGSF6 IKZF1 IKZF3 IL10 IL10RA IL12RB1 IL16 IL1RN IL21R IL27 IL2RA IL2RB IL2RG IL7R IL9R INSYN1 IRF1 IRF4 ITGAL ITGAX ITGB2 ITK JAKMIP1 JAML JCHAIN JSRP1 KCNA3 KCND2 KCNJ11 KCNN4 KIF21B KLHL6 KLK3 KLRC4 KLRC4-KLRK1 KLRK1 KRT25 LAG3 LAIR1 LAMB4 LAPTM5 LAT2 LAX1 LCK LCP1 LCP2 LDHD LILRA4 LILRA6 LILRB1 LILRB2 LILRB3 LILRB4 LIMD2 LINGO3 LIX1 LPAR3 LPAR5 LRFN5 LRRC14B LRRTM1 LSP1 LST1 LTA LTB LTF LY86 LY9 LYZ MAL MAP3K15 MAP4K1 MARCO MATN4 MCCD1 MCEMP1 MEI1 MILR1 MIXL1 MMP12 MNDA MPPED2 MS4A1 MS4A4A MS4A4E MS4A6A MS4A7 MSR1 MUC20 MYCL MYO1F MYO1G MYRIP MYT1 MZB1 NAIP NCF1 NCF2 NCF4 NCKAP1L NCR3 NELL1 NELL2 NKG7 NLRC4 NOD2 NR0B2 NR2E1 NRG2 NTSR1 NUGGC NUPR2 OBP2A ODAD3 OGDHL OPCML OR2I1 OSCAR OXCT1 OXGR1 P2RX5 P2RY10 P2RY12 P2RY13 PACRG PAEP PAH PARP15 PARVG PCED1B PDCD1 PDCD1LG2 PI3 PIK3C2G PIK3CG PILRA PIM2 PKD2L1 PLA2G2D PLA2G4F PLA2G7 PLB1 PLCB2 PLD4 PLEK PLG PLPP4 PLPPR1 PLXNC1 PMCH PNMT POU2AF1 POU2F2 POU3F1 PPARGC1A PPM1E PRDM8 PRF1 PRKCB PRLR PROZ PRSS21 PSTPIP1 PTAFR PTPN22 PTPN7 PTPRC PYHIN1 RAC2 RANBP3L RAP1GAP RASAL3 RASSF5 REG1B RGS1 RGS10 RGS18 RHOH RNASE2 RNASE3 RNASE6 RNF212B RORB RUBCNL RUFY4 RUNX3 S100B SAA1 SAA2 SAA2-SAA4 SAA4 SAMD3 SAMHD1 SAMSN1 SASH3 SCARA5 SCGB2A1 SCIMP SCML4 SCN2B SCUBE2 SECTM1 SELL SELPLG SH2D1A SH2D2A SH3BP1 SIGLEC1 SIGLEC10 SIGLEC11 SIGLEC12 SIGLEC14 SIGLEC7 SIGLEC8 SIGLEC9 SIRPG SIT1 SLA SLA2 SLAMF1 SLAMF6 SLAMF7 SLAMF8 SLAMF9 SLC12A1 SLC13A2 SLC15A3 SLC16A11 SLC1A3 SLC22A12 SLC22A6 SLC22A8 SLC25A21 SLC2A4 SLC37A2 SLC38A3 SLC51B SLC7A10 SLFN12L SLN SMIM43 SMIM5 SNX20 SOSTDC1 SOWAHD SOX8 SP140 SPI1 SPIB SPIC SPMIP6 SPN SPSB4 SST ST6GALNAC2 ST8SIA1 STAC2 STAT1 STMN2 STUM STXBP6 SULT1E1 SVOPL TAGAP TAS1R3 TASL TBC1D10C TCEAL2 TCEAL5 TCHH TCL1A TESPA1 THBS4 THEMIS TIFAB TIGIT TIPE2 TLR10 TLR2 TLR6 TLR7 TLR8 TMC8 TMEM132C TMEM213 TMEM38A TMIGD3 TMPRSS2 TNFRSF17 TNFRSF18 TNFRSF9 TNFSF13B TNFSF14 TNFSF8 TNN TNNT1 TOX TOX3 TP53AIP1 TRAF3IP3 TRAT1 TREM2 TRPM2 TTC16 TTC24 TTN TUBA3E TUBB4A TYROBP UBASH3A UBD UBE2QL1 UCP2 UGT1A10 UNC13D UNC5D USP2 UTS2 VAV1 VPREB3 VSIG4 WAS WDFY4 WFDC5 WNK2 WNK3 WNT11 XCL1 XCL2 XCR1 ZAP70 ZBED2 ZBP1 ZNF676 ZNF683 ZNF728 ZNF804A ZNF831 ZNF98 ZPLD1
Column: CAM4-9-4310-s009.xlsx-ImmuneDiff-gene
Caption: the same process and 259 up‐regulated genes with 152 down‐regulated genes were identified (Table **S2**)  Table S2  Click here for additional data file

Genes (408): ACOT12 ACTA1 ACTA2 ACTC1 ACTG2 ADAM12 ADAM23 ADAMTS12 ADAMTS2 ADGRD1 ADGRL3 ADGRV1 ADRA2A AEBP1 AGXT AKR1C1 ALB AMBP ANKRD35 ANO4 ANTXR1 AOC3 AP1M2 APCDD1L APLNR APOL5 AQP6 AQP9 ARHGEF26 ART4 ASPN ATP6V1C2 BCAN BLK BMP3 BPIFA2 C3orf80 C7 C7orf57 CAMK2B CASP5 CATSPERG CCDC3 CCDC78 CCDC80 CCL11 CCL13 CCL18 CCL19 CCL21 CCN2 CD163 CD177 CD19 CD209 CD79A CFAP61 CFH CFTR CGA CHRDL2 CHRM1 CHST1 CHSY3 CILP CKB CKMT1A CKMT1B CLCNKB CLEC4G CMKLR1 CNDP1 CNN1 CNTN1 COL10A1 COL12A1 COL14A1 COL15A1 COL16A1 COL1A1 COL1A2 COL3A1 COL4A1 COL5A1 COL5A2 COL6A3 COMP CPA4 CPE CPED1 CPN1 CPXM1 CR1 CRIP3 CRLF1 CTXN3 CWH43 CYP17A1 CYP1A2 CYP3A4 CYP4A11 CYP4A22 CYSRT1 DAB1 DACT3 DAO DCN DDR2 DEFB1 DES DHH DKK2 DMP1 DNTT DPT DUSP15 EGFL6 ELN EMILIN1 ENAM ENO3 ENTPD3 ENTPD8 EPHA3 EPN3 EPYC ETNPPL F12 F13A1 F2RL2 F3 F7 FA2H FABP1 FAIM2 FAM124B FAM180A FAM24B FAP FBLIM1 FBLN1 FBLN2 FBLN5 FBN1 FBN3 FBXO2 FCAMR FCER2 FCRL5 FCRLA FDCSP FGA FGG FLRT1 FLRT2 FMO3 FMOD FN1 FNDC1 FOLR2 FREM1 FUT3 FZD10 GADD45G GAL3ST4 GAP43 GCGR GDA GDF10 GGT5 GGT6 GJB6 GNMT GPAT3 GPR34 GRB14 GREM1 GREM2 GRIA1 GRP GSDMA GSTM5 GUCY1A2 HAGHL HAS1 HEPH HGF HMCN2 HMGCS2 HMHB1 HSD11B1 HSD11B2 HSPB6 HTR1B HTR2B IBSP IGFL1 IGFL2 IGLL5 IL10 IL2RA IL33 IL6 IL7R INHBA INMT INPP5J IRX6 ISLR ISLR2 ITGA11 ITGBL1 JCHAIN KCNH6 KCNJ11 KCNK17 KCNMB1 KISS1 KLHDC8A KLK3 KLK4 KRTAP5-1 KRTAP5-8 LAMP5 LCN1 LCN2 LDHD LHX6 LMOD1 LRRN3 LTBP2 LTF LUM LY6H MAL MAPK8IP2 MCCD1 MEOX1 MFAP4 MFAP5 MGP MICAL2 MIOX MIXL1 MMP1 MMP10 MMP13 MMP16 MMP19 MMP2 MMP3 MOGAT1 MOXD1 MRC1 MRGPRF MS4A1 MUC20 MYH11 MYL3 MYOCD MZB1 NALCN NALF2 NKD1 NMRK2 NR0B2 NRG2 NRG4 NTM NUPR2 OBP2A OGDHL OGN OLFML2B OMD OPN4 OR51E1 OR51E2 PAEP PAH PALLD PAX5 PCDH7 PCDHGA12 PCOLCE PDGFRA PGC PI15 PI16 PIK3C2G PKLR PKNOX2 PLA2G2A PLA2G5 PLCH2 PLK5 PLN PLPPR1 PLPPR4 PMEL PNMT PODN POSTN POU2AF1 PPARGC1A PPP1R14A PRELP PRND PROZ PRRX1 PRSS2 PRSS22 PSG5 PTGER1 PTGIS RAP1GAP RDH8 REN RFLNA RGS22 RGS4 RHBG RNF224 RORB SCARA5 SCGB1D2 SCGB3A2 SCNN1B SCNN1G SELE SELP SERPINA6 SERPINC1 SFRP2 SFRP4 SH3GL2 SLC13A2 SLC16A11 SLC17A7 SLC22A12 SLC22A6 SLC22A7 SLC22A8 SLC24A2 SLC24A3 SLC34A3 SLC38A4 SLC38A8 SLC45A2 SLC4A9 SLIT3 SLN SMIM32 SMIM5 SMOC2 SNAI1 SPIB SPIC SPMIP6 SPOCD1 SRARP STPG3 STUM SULF1 SULT2A1 SVEP1 SYNPO2 TAF7L TAGLN TAGLN3 TAT TBX18 TBX5 TCL1A TCN1 TGFBI THBS2 THRSP TJP3 TMED6 TMEM101 TMEM119 TMEM171 TMEM174 TMEM38A TMEM59L TMPRSS2 TNC TNFRSF17 TNFSF13B TNNI3 TNXB TRPC7 TSHZ2 TSPAN10 TTR TUBA3E TUBB4A UGT2A1 ULBP1 VGF VGLL3 VSIG4 VWA5B1 WNT4 WNT9B XCR1 ZPLD1
Column: CAM4-9-4310-s009.xlsx-StromalDiff-gene
Caption: the same process and 259 up‐regulated genes with 152 down‐regulated genes were identified (Table **S2**)  Table S2  Click here for additional data file

Paper: PMC7300420
